Paper: PMC8487431
Gene lists read by software from the paper's tables and supplementary files (Rummagene). Names were converted to human gene symbols, whatever the organism studied; row order is not kept.

Column: 41419_2021_4199_MOESM2_ESM.xlsx-16_proteins-Gene_name
Caption: HepG2 cells and MTX-resistant HepG2 cells treated with metformin was conducted. As a result, **1**  Supplementary Table 1
Genes (18): DHFR, DUSP12, EXOC7, F2, F3, IFI35, KDM1A, KRT10, KRT9, MED30, MRPS10, MRPS27, NOSIP, NPTN, NRDC, TRMT5, USP10, YES1
